Paper: PMC9167628
Gene lists read by software from the paper's tables and supplementary files (Rummagene). Names were converted to human gene symbols, whatever the organism studied; row order is not kept.

Column: CTM2-12-e843-s002.xlsx-supplementary_table_2-Unnamed_3
Caption: NBS tests. The abbreviations of diseases and the summary of are listed in Table **S1**  Supporting Information  Click here for additional data file
Genes (40): ASS1, FAH, HADHA, TAT, ACADSB, AUH, CYP21A2, HPD, NADK2, ACAT1, MMUT, GALT, ACADM, CPT2, PAH, MMADHC, ACADVL, HBB, ACAD8, CFTR, MLYCD, HSD17B10, ACADS, IVD, ASL, GAA, SLC22A5, SLC25A20, BTD, SMN1, ABCD1, HMGCL, ARG1, HADH, SLC25A13, IDUA, GCDH, HLCS, GALK1, GALE

Column: CTM2-12-e843-s002.xlsx-supplementary_table_3-Unnamed_1
Caption: NBS tests. The abbreviations of diseases and the summary of are listed in Table **S1**  Supporting Information  Click here for additional data file
Genes (142): KDM6A, TBX1, IL21, ICOS, STAT3, CORO1A, RAC2, UNG, KMT2A, MTHFD1, TNFSF12, CD40, PGM3, WAS, ADA, CD3G, ITK, EPG5, CIITA, SH3KBP1, TGFBR1, ZAP70, REL, IL2RG, MYSM1, CD3D, BCL11B, IGLL1, ATP6AP1, IL21R, SEMA3E, CHD7, IL7R, MSH6, IL6R, IRF2BP2, SP110, MCM4, LIG1, INO80, ORAI1, RNF31, NFKBIA, DOCK8, PTPRC, NFKB2, TOP2B, TNFRSF13C, TCN2, TRNT1, B2M, NSMCE3, GINS1, ZBTB24, ARPC1B, SLC39A7, RFXAP, POLD1, STIM1, NFKB1, PIK3CD, CD3E, AK2, CD79B, EXTL3, RBCK1, PTEN, RAG2, TAPBP, NCOR2, ZNF341, RELA, MSN, CD79A, TFRC, PRKDC, ERBIN, TAP1, BLNK, MALT1, TCF3, SMARCAL1, RAG1, CR2, NFE2L2, RHOH, POLA1, STAT5B, IL6ST, PNP, PMS2, ARHGEF1, SLC46A1, AICDA, HELLS, KMT2D, DCLRE1C, LCK, BTK, TTC7A, FCHO1, CARD11, POLD2, LAT, CD40LG, CD8A, CD247, NHEJ1, ERCC6L2, SKIC2, IKZF1, POLE2, BLM, SKIC3, IKBKB, BCL10, MOGS, JAK3, PIK3R1, TNFRSF13B, STK4, POLE, SEC61A1, DOCK2, CD81, RFX5, TGFBR2, RELB, TAP2, LIG4, ATM, SPINK5, CCBE1, CDCA7, FOXN1, WIPF1, RNF168, TNFRSF4, FAT4, CD19, RFXANK, DNMT3B

Column: CTM2-12-e843-s002.xlsx-supplementary_table_4-Supplementary_Table_4_Genes_and_associated_drugs_included_in_DPWG_Clinical_Implication_Sores_as_of_July_2019
Caption: NBS tests. The abbreviations of diseases and the summary of are listed in Table **S1**  Supporting Information  Click here for additional data file
Genes (5): NUDT15, DPYD, CYP2C19, CYP2D6, UGT1A1

Column: CTM2-12-e843-s002.xlsx-supplementary_table_5-Unnamed_1
Caption: NBS tests. The abbreviations of diseases and the summary of are listed in Table **S1**  Supporting Information  Click here for additional data file
Genes (245): IL7R, MCCC2, CCBE1, IL6ST, SLC25A13, RELB, CIITA, MYSM1, NFKBIA, MTHFD1, GNMT, BCL10, FCHO1, KMT2D, PTS, MMAA, NHEJ1, SLC26A4, REL, MTR, MOGS, BCKDHA, CD81, ERBIN, MED13L, PAH, CFTR, CD8A, WIPF1, BCL11B, WAS, STIM1, NFE2L2, TSHB, ASS1, BCKDHB, SLC46A1, IKBKG, RFXAP, GINS1, HPD, SEMA3E, AK2, MSH6, LIG1, POLD1, NFKB1, NKX2-6, HSD17B10, RAG2, LCK, TNFRSF13C, CD79B, CD40, DOCK2, TGFBR2, SLC25A20, IDUA, GATA6, CORO1A, ATP6AP1, CDCA7, IL21R, LMBRD1, STAT3, CHD7, MAP3K14, HADHA, TAT, TNFSF12, AICDA, IRF2BP2, POLE2, FAT4, GJB2, RFXANK, POLA1, SMN1, STK4, BTD, ZBTB24, MALT1, HADH, ATM, CD3G, SKIC3, SLC39A7, MCM4, TTC7A, NFKB2, AHCY, PRDX1, TECTA, MYO6, ARHGEF1, ACADSB, EXTL3, TRNT1, GCH1, SLC5A5, GALT, RAG1, GALK1, POLE, FOXN1, HELLS, GAA, CBS, IKZF1, PGM3, TPO, IL21, ACADVL, CD19, USH2A, GDF1, HLCS, ZAP70, EPG5, SEC61A1, MTHFR, RFX5, ETFDH, SLC22A5, KCNQ4, MSN, MLYCD, ITK, TNFRSF13B, ABCD1, QDPR, CYP21A2, TAPBP, PCCB, GCDH, ACAD8, SP110, HMGCL, NSMCE3, MAT1A, PMS2, ACADM, ICOS, ETFB, TBX1, DOCK8, TCF3, HBA1, DBT, CD3D, HCFC1, HBA2, NKX2-5, BLM, PNP, KMT2A, CD40LG, PTEN, PRKDC, ACADS, TOP2B, CFC1, MMAB, MMADHC, TG, BLNK, SH3KBP1, MMUT, JAK3, POLD2, RELA, MMACHC, RNF168, IKBKB, DCLRE1C, CD79A, BTK, IL2RG, SKIC2, ARPC1B, ORAI1, PCBD1, IVD, LIG4, TGFBR1, PIK3R1, COCH, ZNF341, PAX8, PIK3CD, PTPRC, CD3E, ETFA, TFRC, B2M, ICOSLG, LAT, ZFPM2, MYO7A, IGLL1, INO80, AUH, ASL, SMAD6, TSHR, HAND1, RAC2, SPINK5, KDM6A, SMARCAL1, CDH23, MTRR, TNFRSF4, NADK2, TAP1, PCCA, IL6R, STAT5B, MCCC1, TAP2, GJA1, ADA, GATA4, TCN2, ABCD4, DNMT3B, CR2, RHOH, FOXH1, ARG1, CD247, UNG, HADHB, NOTCH1, FAH, CARD11, CPT2, RNF31, ERCC6L2, ACAT1, NCOR2, RBCK1, HBB, DUOX2, GALE

Column: CTM2-12-e843-s002.xlsx-supplementary_table_8-Unnamed_2
Caption: NBS tests. The abbreviations of diseases and the summary of are listed in Table **S1**  Supporting Information  Click here for additional data file
Genes (37): GAA, USH2A, PCCB, ACADS, SLC26A4, SLC22A5, GCDH, HBB, PTS, ASS1, MMADHC, DUOX2, HLCS, MMACHC, CYP21A2, ACADM, SLC25A13, ATM, PAH, TSHR, GNMT, GJB2, TPO, MMUT, MCCC1, SMN1, GALT, CFTR, LIG4, TNFRSF13B, MMAA, HADHB, GALE, ETFDH, JAK3, EXTL3, ADA

Column: CTM2-12-e843-s002.xlsx-supplementary_table_10-Unnamed_1
Caption: NBS tests. The abbreviations of diseases and the summary of are listed in Table **S1**  Supporting Information  Click here for additional data file
Genes (41): USH2A, PCCB, ACADS, TPO, CFTR, TSHR, CYP2C19, NUDT15, SLC26A4, PTS, ASS1, MCCC1, HADHB, GJB2, DUOX2, ADA, SLC22A5, GALT, GCDH, PAH, JAK3, EXTL3, SMN1, CYP21A2, MMADHC, MMUT, SLC25A13, GAA, ATM, HBB, TNFRSF13B, GNMT, UGT1A1, ACADM, ETFDH, MMACHC, LIG4, CYP2D6, HLCS, MMAA, GALE
